Paper: PMC5792882
Gene lists read by software from the paper's tables and supplementary files (Rummagene). Names were converted to human gene symbols, whatever the organism studied; row order is not kept.

Column: rsos170907.nxml--gene
Caption: to cDNA using a cDNA Synthesis Kit (TIANGEN, Beijing, China). Primers are listed in **table 1**  Primer pairs for real-time qPCRAOC3DUSP1VCLWNK1IGFBP1S100A7GAPDH*
Genes (6): AOC3 WNK1 DUSP1 S100A7 IGFBP1 VCL
